Paper: PMC10656954
Source: Rummagene, which extracts columns of genes from supplementary tables. Genes are given as human symbols even where the study used another organism, and not in the table's order.

Column: 12974_2023_2913_MOESM2_ESM.xlsx-Fig_6A_C-ECDCN_ANOVAs-BAFF; 12974_2023_2913_MOESM2_ESM.xlsx-Fig_6B-CTXCBM_ANOVAs-BAFF
Caption: cerebral cortex and previously reported in AD phenotypes as interferon-response or -responsive microglia [30, 3**2**]  Additional file 2: Statistical tables for Figures 1, 3, 6, 7, S7, S14 and S15
Genes (10): CCL3, CCL4, CSF1, IL10, IL2, IL27, IL33, IL33R, IL4, IL6
